Paper: PMC3090489
Source: Rummagene, which extracts columns of genes from supplementary tables. Genes are given as human symbols even where the study used another organism, and not in the table's order.

Column: v1.xml-Table_1-Immune_mediator
Genes (8): CCL2 CCL4 CXCL1 CXCL10 CXCL6 IL10 IL18 IL6
